Paper: PMC10237321
Gene lists read by software from the paper's tables and supplementary files (Rummagene). Names were converted to human gene symbols, whatever the organism studied; row order is not kept.

Column: fvets-10-1180760.pdf-0-Gene
Genes (7): CCL2, CCL5, CXCL8, GAPDH, NT5E, PTPRC, THY1
